Paper: PMC4447007
Source: Rummagene, which extracts columns of genes from supplementary tables. Genes are given as human symbols even where the study used another organism, and not in the table's order.

Column: 12943_2015_Article_386.pdf-3-Gene
Genes (20): ACTN4, ANXA2, EEF1G, EEF2, EIF5B, ENO1, GAPDH, HSPA5, HSPA8, LANCL2, LGALS12, LNPEP, NPM1, NUCLEOLIN, ODAD2, PABPC1, PABPC4, RASSF2, RPSA, TUBB2A
